Paper: PMC5523978
Gene lists read by software from the paper's tables and supplementary files (Rummagene). Names were converted to human gene symbols, whatever the organism studied; row order is not kept.

Column: v1.xml-Table_1-Gene
Genes (5): PCSK5 KRT6A SLC16A10 KRT75 TK2

Column: v1.xml-Table_2-Gene
Genes (13): SFXN4 PLCL1 DIP2B UBE2S F2RL1 EIF6 STAT3 ZNF83 TK2 OTOF CCNL1 PLEKHG5 MMP24
